Gene lists read by software from the paper's tables and supplementary files (Rummagene). Names were converted to human gene symbols, whatever the organism studied; row order is not kept.

Genes (341): ABL1 ABL2 ACVR1B AKAP13 AKT1 AKT2 AKT3 ALK ARAF ATM ATR AURKA AXL BCKDK BCR BLK BMPR2 BMX BRAF BTK BUB1 CAD CAMK2A CAMK2B CAMK2D CAMK2G CAMK4 CAMKK2 CASK CCL2 CCNB1 CCND1 CCNH CDC42BPA CDC42BPB CDC42BPG CDK1 CDK11A CDK11B CDK14 CDK16 CDK17 CDK2 CDK4 CDK5 CDK5R1 CDK6 CDK9 CDKL5 CDKN1A CDKN1B CERT1 CHEK2 CHUK CIT CRKL CSF1R CSK CSNK1A1 CSNK1E CSNK1G1 CSNK2A1 CSNK2A2 DAPK1 DAPK3 DDR2 DMPK DYRK1A DYRK1B DYRK3 E2F1 E2F3 EEF2K EFEMP1 EGFR EIF2AK2 EIF2AK3 ELP1 EPHA2 EPHA3 EPHA4 EPHA7 EPHB1 EPHB2 EPHB3 EPHB4 EPHB6 ERBB2 ERBB3 ERBB4 ERN1 EXOSC10 FASTK FASTKD2 FER FES FGFR1 FGFR2 FGFR3 FGFR4 FGR FKBP1A FLT1 FLT3 FLT4 FRK FYN GRK2 GSK3A GSK3B HCK HIPK3 HMGA2 HSP90AA1 HSP90AB1 HSPB8 IGF1R IGF2R IKBKB ILK INSR IRAK1 IRAK2 IRAK3 IRS1 ITK ITPKA JAK1 JAK2 JAK3 KALRN KDR KIT KSR1 LATS1 LCK LIMK2 LRRK2 LTBP4 LTK LYN MAP2K1 MAP2K2 MAP2K3 MAP2K4 MAP2K5 MAP2K6 MAP2K7 MAP3K1 MAP3K10 MAP3K11 MAP3K12 MAP3K13 MAP3K14 MAP3K2 MAP3K20 MAP3K3 MAP3K4 MAP3K5 MAP3K7 MAP3K8 MAP4K1 MAP4K2 MAP4K3 MAP4K4 MAP4K5 MAPK1 MAPK10 MAPK11 MAPK13 MAPK14 MAPK3 MAPK6 MAPK7 MAPK8 MAPK9 MAPKAPK2 MAPKAPK3 MAPKAPK5 MARK2 MARK3 MARK4 MAST1 MAST3 MATK MERTK MET MINK1 MKNK1 MKNK2 MOK MST1R MTOR MYLK MYLK2 MYLK3 NEK2 NEK6 NEK8 NLK NME1-NME2 NPR1 NPRL2 NRBP1 NTRK1 NTRK2 NTRK3 NUAK1 OXSR1 PACSIN1 PAK1 PAK2 PAK3 PAK4 PAK5 PASK PBK PDGFRA PDGFRB PDK1 PDK3 PDPK1 PHKA2 PIK3CA PIK3CG PIK3R4 PIM1 PIM2 PIM3 PKMYT1 PKN1 PKN2 PLK1 POLR2A POLR2B POLR2D POLR2E POLR2H POLR2L PPP4C PRKAA1 PRKAA2 PRKAB1 PRKACA PRKACB PRKACG PRKCA PRKCB PRKCD PRKCE PRKCG PRKCH PRKCI PRKCQ PRKCZ PRKD1 PRKD2 PRKDC PRKG1 PRKX PTK2 PTK2B PTK6 PTK7 RAF1 RET RIOK2 RIOK3 RIPK1 RIPK3 RIPK4 ROCK1 ROCK2 ROR2 ROS1 RPS6KA1 RPS6KA2 RPS6KA3 RPS6KA4 RPS6KA5 RPS6KA6 RPS6KB1 RPS6KB2 SGK1 SGK3 SIK2 SIK3 SLK SOX9 SRC SRPK1 STAT1 STAT3 STK11 STK16 STK24 STK26 STK3 STK32C STK38 STK38L STK39 STK4 STRADB SYK TAF1 TAOK2 TBK1 TEC TEK TESK1 TESK2 TGFA TGFBR1 TGFBR2 TGFBR3 TIE1 TNIK TNK1 TNK2 TP53RK TRIB1 TRIB3 TRIM24 TRIM28 TRIO TRPM7 TSSK4 TTK TXK TYK2 TYRO3 ULK1 ULK2 VRK1 VRK2 WEE1 WNK1 WNK3 YES1 ZAP70
Column: 12918_2015_181_MOESM4_ESM.xls-kinase-Ensembl_Ids

Genes (351): ABL1 ABL2 ACVR1B AKAP13 AKT1 AKT2 AKT3 ALK ARAF ATM ATR AURKA AXL BAZ1B BCKDK BCR BLK BMPR2 BMX BRAF BTK BUB1 CAD CAMK2A CAMK2B CAMK2D CAMK2G CAMK4 CAMKK2 CASK CCL2 CCNB1 CCND1 CCNH CDC42BPA CDC42BPB CDC42BPG CDK1 CDK11A CDK11B CDK14 CDK16 CDK17 CDK2 CDK4 CDK5 CDK5R1 CDK6 CDK9 CDKL5 CDKN1A CDKN1B CERT1 CHEK2 CHUK CIT CRKL CSF1R CSK CSNK1A1 CSNK1E CSNK1G1 CSNK2A1 CSNK2A2 CSNK2B DAPK1 DAPK3 DDR1 DDR2 DMPK DYRK1A DYRK1B DYRK3 E2F1 E2F3 EEF2K EFEMP1 EGFR EIF2AK2 EIF2AK3 ELP1 EPHA2 EPHA3 EPHA4 EPHA7 EPHB1 EPHB2 EPHB3 EPHB4 EPHB6 ERBB2 ERBB3 ERBB4 ERN1 EXOSC10 FASTK FASTKD2 FER FES FGFR1 FGFR2 FGFR3 FGFR4 FGR FKBP1A FLT1 FLT3 FLT4 FRK FYN GRK2 GSK3A GSK3B HCK HIPK3 HMGA2 HSP90AA1 HSP90AB1 HSPB8 IGF1R IGF2R IKBKB IKBKE ILK INSR IRAK1 IRAK2 IRAK3 IRS1 ITK ITPKA JAK1 JAK2 JAK3 KALRN KDR KIT KSR1 LATS1 LCK LIMK1 LIMK2 LRRK2 LTBP4 LTK LYN MAP2K1 MAP2K2 MAP2K3 MAP2K4 MAP2K5 MAP2K6 MAP2K7 MAP3K1 MAP3K10 MAP3K11 MAP3K12 MAP3K13 MAP3K14 MAP3K2 MAP3K20 MAP3K3 MAP3K4 MAP3K5 MAP3K7 MAP3K8 MAP4K1 MAP4K2 MAP4K3 MAP4K4 MAP4K5 MAPK1 MAPK10 MAPK11 MAPK13 MAPK14 MAPK15 MAPK3 MAPK4 MAPK6 MAPK7 MAPK8 MAPK9 MAPKAPK2 MAPKAPK3 MAPKAPK5 MARK2 MARK3 MARK4 MAST1 MAST3 MATK MERTK MET MINK1 MKNK1 MKNK2 MOK MST1R MTOR MYLK MYLK2 MYLK3 NEK2 NEK6 NEK8 NLK NME1-NME2 NPR1 NPRL2 NRBP1 NTRK1 NTRK2 NTRK3 NUAK1 OXSR1 PACSIN1 PAK1 PAK2 PAK3 PAK4 PAK5 PAK6 PASK PBK PDGFRA PDGFRB PDK1 PDK3 PDPK1 PHKA2 PIK3CA PIK3CG PIK3R4 PIM1 PIM2 PIM3 PKMYT1 PKN1 PKN2 PLK1 POLR2A POLR2B POLR2D POLR2E POLR2H POLR2L PPP4C PRKAA1 PRKAA2 PRKAB1 PRKACA PRKACB PRKACG PRKCA PRKCB PRKCD PRKCE PRKCG PRKCH PRKCI PRKCQ PRKCZ PRKD1 PRKD2 PRKDC PRKG1 PRKX PTK2 PTK2B PTK6 PTK7 RAF1 RET RIOK2 RIOK3 RIPK1 RIPK3 RIPK4 ROCK1 ROCK2 ROR2 ROS1 RPS6KA1 RPS6KA2 RPS6KA3 RPS6KA4 RPS6KA5 RPS6KA6 RPS6KB1 RPS6KB2 SGK1 SGK3 SIK2 SIK3 SLK SOX9 SRC SRPK1 STAT1 STAT3 STK11 STK16 STK24 STK26 STK3 STK32C STK38 STK38L STK39 STK4 STRADB SYK TAF1 TAOK2 TBK1 TEC TEK TESK1 TESK2 TGFA TGFBR1 TGFBR2 TGFBR3 TIE1 TNIK TNK1 TNK2 TP53RK TRIB1 TRIB3 TRIM24 TRIM27 TRIM28 TRIO TRPM7 TSSK4 TTK TXK TYK2 TYRO3 ULK1 ULK2 VRK1 VRK2 WEE1 WHR1 WNK1 WNK3 YES1 ZAP70
Column: 12918_2015_181_MOESM4_ESM.xls-kinase-HGNC_symbol

Genes (46): ABI1 AFAP1L2 AHSG ALS2 APC CASP3 CCND1 CCNE1 CDK5R1 CDKN1A CDKN1B CDKN2A CKS2 DUSP19 EGF ELP1 ERBB3 FAF1 GMFB HEXIM1 HMGB1 HSPB1 KAT2B MAPK8IP1 PAK2 PIK3CA PKIA PRKACA PRKAR1A PRKAR1B PRKAR2A PRKAR2B RACK1 SFN SH3BP5 SOCS1 SOCS3 SPRY2 STK11 STK3 STK4 TOM1L1 TRIB1 TRIB3 WNK1 YWHAG
Column: 12918_2015_181_MOESM4_ESM.xls-kinase_regulator-Ensembl_Ids

Genes (48): ABI1 AFAP1L2 AHSG ALS2 APC CASP3 CCL5 CCND1 CCNE1 CDK5R1 CDKN1A CDKN1B CDKN2A CKS2 CSNK2B DUSP19 EGF ELP1 ERBB3 FAF1 GMFB HEXIM1 HMGB1 HSPB1 KAT2B MAPK8IP1 PAK2 PIK3CA PKIA PRKACA PRKAR1A PRKAR1B PRKAR2A PRKAR2B RACK1 SFN SH3BP5 SOCS1 SOCS3 SPRY2 STK11 STK3 STK4 TOM1L1 TRIB1 TRIB3 WNK1 YWHAG
Column: 12918_2015_181_MOESM4_ESM.xls-kinase_regulator-HGNC_symbol

Genes (86): ACP1 CAMK2G CDC25A CDC25B CDC25C CSK CTDSP1 CYCS DAPP1 DLG1 DUSP1 DUSP10 DUSP15 DUSP16 DUSP19 DUSP2 DUSP21 DUSP22 DUSP23 DUSP26 DUSP3 DUSP4 DUSP5 DUSP6 DUSP7 DUSP8 DUSP9 EPM2A LCK MAP2K1 PHLPP1 PHLPP2 PLPP3 PPM1A PPM1B PPM1E PPM1F PPM1G PPP1CA PPP1CB PPP1CC PPP1R12A PPP2CA PPP2CB PPP2R2A PPP3CA PPP3R1 PPP4C PPP5C PPP6C PTEN PTPN1 PTPN11 PTPN12 PTPN13 PTPN14 PTPN18 PTPN2 PTPN21 PTPN22 PTPN23 PTPN3 PTPN4 PTPN5 PTPN6 PTPN7 PTPRA PTPRB PTPRC PTPRF PTPRG PTPRH PTPRJ PTPRK PTPRM PTPRN PTPRN2 PTPRO PTPRR PTPRS PTPRU PTPRZ1 SBF1 SSU72 TIMM50 TNS2
Column: 12918_2015_181_MOESM4_ESM.xls-phosphatase-Ensembl_Ids; 12918_2015_181_MOESM4_ESM.xls-phosphatase-HGNC_symbol

Genes (23): ANP32E CABIN1 CSNK2A1 DMPK EIF2AK2 FRS2 GTF2F1 PHACTR2 PHACTR4 PPP1CA PPP1R12A PPP1R14A PPP1R2 PPP1R8 PPP1R9B PPP2R2A PPP2R5C PTN PTPA SBF2 SET SHOC2 WBP11
Column: 12918_2015_181_MOESM4_ESM.xls-phosphatase_regulator-Ensembl_Ids; 12918_2015_181_MOESM4_ESM.xls-phosphatase_regulator-HGNC_symbol

Genes (293): ABCA1 ACAP1 ADAP1 ADCY5 ADCY6 AGAP2 AKAP13 ALS2 ANXA2 ARF4 ARF6 ARFGAP1 ARFGAP3 ARFGEF2 ARFIP2 ARHGAP1 ARHGAP10 ARHGAP15 ARHGAP17 ARHGAP21 ARHGAP24 ARHGAP26 ARHGAP27 ARHGAP29 ARHGAP31 ARHGAP32 ARHGAP33 ARHGAP35 ARHGAP44 ARHGAP5 ARHGAP9 ARHGDIA ARHGDIB ARHGDIG ARHGEF1 ARHGEF11 ARHGEF12 ARHGEF18 ARHGEF19 ARHGEF2 ARHGEF25 ARHGEF3 ARHGEF4 ARHGEF5 ARHGEF6 ARHGEF7 ARL2BP ARRB1 ASAP1 ASAP2 AXIN1 AXIN2 BCR BICD1 BIN1 BIRC5 BNIP2 BNIP3 CDC42 CDC42BPA CDC42BPB CDC42BPG CDC42EP2 CDC42EP4 CDC42SE1 CDKL5 CIT CYTH1 CYTH2 CYTH3 CYTH4 DAAM1 DENND5A DIAPH1 DIAPH2 DLC1 DNAJA3 DNM1 DNM1L DNM2 DNMBP DOCK1 DOCK2 DOCK4 DOCK7 DOCK8 DOCK9 DVL1 ECT2 EEF1A1 EEF1A2 EFTUD2 EHD2 EIF2B5 EIF2S3 ERAS ERRFI1 FARP2 FER FGD1 FLNA FMNL1 FMNL2 GAPVD1 GBP2 GDI1 GDI2 GEM GIT1 GIT2 GMIP GNA12 GNA13 GNA15 GNAI1 GNAI3 GNAQ GNAZ GNB1 GNB2 GNB3 GNB5 GNG10 GNG11 GNG3 GNG5 GNG8 GNGT1 GNGT2 GNL2 GOPC GSPT1 HERC1 HERC2 HRAS HTR2B IPO7 IQGAP1 IQGAP2 ITSN1 ITSN2 JUN KALRN KIF3B KRAS LRRK2 MAP2K1 MAP3K11 MAP4K1 MAP4K2 MAP4K3 MAP4K4 MAP4K5 MAPKAP1 MAPRE3 MCF2 MCF2L MINK1 MRAS MTIF2 MYO9A MYRIP NCF2 NDRG1 NET1 NF1 NGEF NOXA1 NRAS NSF OPHN1 PARD6A PDE6D PEX5L PFN1 PKN1 PLCB1 PLCE1 PLEKHG2 PLXNB1 PLXNB2 PREX1 PTPRN RAB1A RAB2A RAB35 RAB3A RAB6B RAB7A RAB8B RAB9A RABGAP1 RAC1 RAC2 RAC3 RAF1 RALA RALBP1 RALGAPB RALGDS RALGPS2 RANBP9 RANGAP1 RAP1A RAP1B RAP1GAP RAP1GDS1 RAP2A RAPGEF1 RASA1 RASAL2 RASD1 RASD2 RASGEF1C RASGRF1 RASGRP3 RCC1 RGL1 RGL2 RGL4 RGS12 RGS14 RGS16 RGS19 RGS2 RGS20 RGS7 RGS9 RHEB RHOA RHOB RHOC RHOD RHOG RHOH RHOJ RHOQ RHOU RIC8A RIC8B RIMS1 RIMS2 RIN1 RIN2 RIN3 RIT1 RIT2 RND3 ROCK1 RRAS RTKN RUNDC3A SGSM2 SH2D3C SH3BP1 SOS1 SOS2 SRGAP1 STARD13 SYTL1 TBC1D4 TBC1D5 TBCD TBXA2R TGFBRAP1 THY1 TIAM1 TNIK TNK2 TRIM23 TRIO TRIOBP TSC1 TSC2 TUBA1A TUBA1B TUBA3C TUBA4A TUBA8 TUBB2B TUBB6 TUBG1 TUBG2 TUFM USP6NL VAV1 VAV2 VAV3 VCL VPS4A WAS WASL WDR44
Column: 12918_2015_181_MOESM4_ESM.xls-GTPase_associated-Ensembl_Ids

Genes (304): ABCA1 ACAP1 ADAP1 ADCY5 ADCY6 AGAP2 AKAP13 ALS2 ANXA2 ARF4 ARF6 ARFGAP1 ARFGAP3 ARFGEF2 ARFIP2 ARHGAP1 ARHGAP10 ARHGAP15 ARHGAP17 ARHGAP21 ARHGAP24 ARHGAP26 ARHGAP27 ARHGAP29 ARHGAP31 ARHGAP32 ARHGAP33 ARHGAP35 ARHGAP44 ARHGAP5 ARHGAP9 ARHGDIA ARHGDIB ARHGDIG ARHGEF1 ARHGEF11 ARHGEF12 ARHGEF18 ARHGEF19 ARHGEF2 ARHGEF25 ARHGEF3 ARHGEF4 ARHGEF5 ARHGEF6 ARHGEF7 ARL2BP ARRB1 ASAP1 ASAP2 AXIN1 AXIN2 BCR BICD1 BIN1 BIRC5 BNIP2 BNIP3 CDC42 CDC42BPA CDC42BPB CDC42BPG CDC42EP2 CDC42EP4 CDC42EP5 CDC42SE1 CDKL5 CHN2 CIT CYFIP1 CYTH1 CYTH2 CYTH3 CYTH4 DAAM1 DENND5A DIAPH1 DIAPH2 DLC1 DNAJA3 DNM1 DNM1L DNM2 DNMBP DOCK1 DOCK2 DOCK3 DOCK4 DOCK7 DOCK8 DOCK9 DVL1 ECT2 EEF1A1 EEF1A2 EFTUD2 EHD2 EIF2B5 EIF2S3 ERAS ERRFI1 FARP2 FER FGD1 FLNA FMNL1 FMNL2 GAPVD1 GBP2 GDI1 GDI2 GEM GIT1 GIT2 GMIP GNA12 GNA13 GNA15 GNAI1 GNAI2 GNAI3 GNAQ GNAZ GNB1 GNB2 GNB3 GNB5 GNG10 GNG11 GNG3 GNG5 GNG8 GNGT1 GNGT2 GNL2 GOPC GSPT1 HERC1 HERC2 HRAS HTR2B IPO7 IQGAP1 IQGAP2 ITSN1 ITSN2 JUN KALRN KIF3B KRAS LRRK2 MAP2K1 MAP3K11 MAP4K1 MAP4K2 MAP4K3 MAP4K4 MAP4K5 MAPKAP1 MAPRE3 MCF2 MCF2L MINK1 MRAS MTIF2 MYO9A MYRIP NCF1 NCF2 NDRG1 NET1 NF1 NGEF NOXA1 NRAS NSF OPHN1 PARD6A PDE6D PEX5L PFN1 PKN1 PLCB1 PLCE1 PLEKHG2 PLXNB1 PLXNB2 PREX1 PTPRN RAB1A RAB2A RAB35 RAB3A RAB5C RAB6B RAB7A RAB8B RAB9A RABGAP1 RAC1 RAC2 RAC3 RAF1 RALA RALBP1 RALGAPB RALGDS RALGPS2 RANBP9 RANGAP1 RAP1A RAP1B RAP1GAP RAP1GDS1 RAP2A RAPGEF1 RASA1 RASAL2 RASD1 RASD2 RASGEF1C RASGRF1 RASGRP3 RCC1 RGL1 RGL2 RGL4 RGS12 RGS14 RGS16 RGS19 RGS2 RGS20 RGS7 RGS9 RHEB RHOA RHOB RHOC RHOD RHOG RHOH RHOJ RHOQ RHOU RIC8A RIC8B RIMS1 RIMS2 RIN1 RIN2 RIN3 RIT1 RIT2 RND3 ROCK1 RRAS RRAS2 RTKN RUNDC3A SEPTIN9 SGSM2 SH2D3C SH3BP1 SOS1 SOS2 SRGAP1 STARD13 SYTL1 TBC1D3F TBC1D4 TBC1D5 TBCD TBXA2R TGFBRAP1 THY1 TIAM1 TNIK TNK2 TRIM23 TRIO TRIOBP TSC1 TSC2 TUBA1A TUBA1B TUBA3C TUBA4A TUBA8 TUBB TUBB2B TUBB6 TUBG1 TUBG2 TUFM USP6NL VAV1 VAV2 VAV3 VCL VPS4A WAS WASL WDR44
Column: 12918_2015_181_MOESM4_ESM.xls-GTPase_associated-HGNC_symbol

Genes (29): ACAP1 BDKRB2 CASR CCKBR CCR5 CHRM3 EDNRA F2RL2 GNA15 GNAI1 GNAI3 GNAQ GNAZ HMOX1 HTR2A HTR2B LPL PLA2G12A PLA2G4A PLCB1 PLCB2 PLCB3 PLCE1 PLCG1 PLCG2 PLCH1 PLD1 PLD2 PLD3
Column: 12918_2015_181_MOESM4_ESM.xls-phospholipase-Ensembl_Ids

Genes (30): ACAP1 BDKRB2 CASR CCKBR CCR5 CHRM3 EDNRA F2RL2 GNA15 GNAI1 GNAI2 GNAI3 GNAQ GNAZ HMOX1 HTR2A HTR2B LPL PLA2G12A PLA2G4A PLCB1 PLCB2 PLCB3 PLCE1 PLCG1 PLCG2 PLCH1 PLD1 PLD2 PLD3
Column: 12918_2015_181_MOESM4_ESM.xls-phospholipase-HGNC_symbol

Genes (362): ABI1 ABL1 ABL2 ACTA1 ACTB ACTC1 ACTN1 ACTN2 ACTN4 ACTR3 ADAM12 ADAM15 ADAM17 ADAM9 ADD1 ADD2 ADD3 ADNP AFAP1 AFAP1L2 AGTPBP1 AKAP1 AKAP11 AKAP6 AKAP7 ALDOA ANG ANTXR1 ANXA1 ANXA2 APC APC2 ARFGEF2 ARHGAP1 ARHGAP10 ARHGAP17 ARHGAP26 ARHGAP27 ARHGAP31 ARHGAP5 ARHGEF2 ARPC1B ARPC3 ARPC5 ASAP1 AVIL AXIN1 BAIAP2 BCAR1 BCL2L11 BCL3 BICD1 BRCA1 BRCA2 CALM1 CAMK2B CAMSAP3 CAP1 CAPN2 CAPZA1 CARD10 CAV1 CAV3 CBL CBLC CCDC6 CCDC88A CCDC88C CCR5 CD28 CD2AP CD3E CDC42EP3 CEP290 CFL1 CGN CIT CLIP1 CLNK CNKSR1 CNN1 CNTNAP1 COL1A2 CORO1A CORO1B CRK CRKL CTNNA1 CXCR4 CYBA DAAM1 DAG1 DBN1 DBNL DCX DES DIAPH1 DIAPH2 DLC1 DLG1 DNM2 DOCK1 DOCK4 DOK2 DRD4 DSP DST DTX1 DUSP19 EFS EGFR EMD ENAH EPB41 EPB41L1 EPB41L3 EPS15 EPS8 ERMN EVL EZR FARP2 FER FEZ1 FHL3 FHOD1 FKBP4 FLNA FLNB FLNC FMNL1 FMNL2 FNTA FRS2 FSCN1 G3BP2 GAB1 GAB2 GABARAPL1 GABARAPL2 GC GHR GIPC1 GJA1 GMFB GRAP GRAP2 GRB10 GRB14 GRB2 GRB7 GRIP1 GSN HCLS1 HCN2 HDAC6 HOMER2 HOOK2 HSH2D HSPA5 HSPH1 HTT ILK INPP5D INPPL1 INSR IQGAP2 IRS1 IRS4 ITGB1 ITGB1BP2 ITPRID2 ITSN1 ITSN2 JAK2 KCNMA1 KHDRBS1 KIF23 KIF26A KIF5B KIFAP3 LASP1 LAT LAX1 LCK LIMA1 LRP2 LRPPRC LRRK2 LYN MACF1 MAP1B MAP2K2 MAPK8IP1 MAPK8IP2 MAPK8IP3 MAPRE1 MAPRE3 MAPT MARK4 MED28 MEN1 MICAL1 MPRIP MS4A2 MSN MTUS2 MYBPC2 MYH10 MYH11 MYH2 MYH9 MYL3 MYLK MYLK2 MYO18B MYO1C MYO1D MYO5C MYO6 MYO7A MYO9A MYRIP NCK1 NCK2 NCKIPSD NDN NDRG1 NEB NEK6 NF2 NLK NME1 NOS3 NOXA1 NPHS1 OPHN1 PACSIN1 PACSIN2 PACSIN3 PAG1 PAK3 PARVA PAWR PDLIM5 PFN1 PFN2 PHACTR2 PHACTR4 PKNOX2 PLS3 PLSCR1 PLSCR3 PPP1R9A PPP1R9B PRKAA2 PRKCE PRNP PSMC6 PTK2 PTPN12 PTPN22 PTPN3 PTPN4 PXN RABGAP1 RACK1 RAD9A RAPGEF1 RDX REPS1 RGS14 RHOA S100B SDC1 SDC2 SDC3 SDC4 SDCBP SEPTIN2 SH2D1A SH2D2A SH2D3C SH3BGRL SH3BP1 SH3BP2 SH3BP5 SH3GLB1 SH3KBP1 SH3RF1 SHANK1 SHANK2 SHANK3 SHB SHC1 SHCBP1 SHROOM2 SIRPA SIT1 SKAP1 SLA SLC4A1 SMARCD1 SNAP25 SNCA SNTA1 SOCS2 SORBS1 SORBS2 SORBS3 SPAG9 SPTAN1 SPTBN1 SPTBN4 SQSTM1 SRC ST13 STAP1 STK38L STMN1 STUB1 SVIL SYN1 SYNE1 SYNE4 SYNJ1 SYNJ2 TBCD TCAP TIRAP TLN1 TLN2 TMSB10 TNNC1 TNNT1 TNS1 TNS4 TOB1 TOM1L1 TP53BP2 TPM1 TPM2 TPPP TRAT1 TRIM32 TRIOBP TRPM7 TRPV4 TULP1 USP8 UXT VASP VAV3 VCL VIL1 WASF1 WASF3 WASL WDR1 WIPF1 WIPF2 YWHAH
Column: 12918_2015_181_MOESM4_ESM.xls-adaptor-Ensembl_Ids

Genes (377): AATF ABI1 ABL1 ABL2 ACTA1 ACTB ACTC1 ACTN1 ACTN2 ACTN4 ACTR3 ADAM12 ADAM15 ADAM17 ADAM9 ADD1 ADD2 ADD3 ADNP AFAP1 AFAP1L2 AGTPBP1 AKAP1 AKAP11 AKAP6 AKAP7 ALDOA ANG ANTXR1 ANXA1 ANXA2 APC APC2 ARFGEF2 ARHGAP1 ARHGAP10 ARHGAP17 ARHGAP26 ARHGAP27 ARHGAP31 ARHGAP5 ARHGEF2 ARPC1B ARPC3 ARPC5 ASAP1 AVIL AXIN1 BAIAP2 BAZ1B BCAR1 BCL2L11 BCL3 BICD1 BLNK BRCA1 BRCA2 CALM1 CAMK2B CAMSAP3 CAP1 CAPN2 CAPZA1 CARD10 CAV1 CAV3 CBL CBLC CCDC6 CCDC88A CCDC88C CCR5 CD28 CD2AP CD3E CDC42EP3 CEP290 CFL1 CGN CHN2 CIT CLIP1 CLNK CNKSR1 CNN1 CNTNAP1 COL1A2 CORO1A CORO1B CRK CRKL CTNNA1 CXCR4 CYBA CYFIP1 DAAM1 DAG1 DBN1 DBNL DCX DES DIAPH1 DIAPH2 DLC1 DLG1 DNM2 DOCK1 DOCK3 DOCK4 DOK2 DRD4 DSP DST DTX1 DUSP19 DYNLL2 EFS EGFR EMD ENAH EPB41 EPB41L1 EPB41L3 EPS15 EPS8 ERMN EVL EZR FARP2 FER FEZ1 FHL3 FHOD1 FKBP4 FLNA FLNB FLNC FMNL1 FMNL2 FNTA FRS2 FSCN1 G3BP2 GAB1 GAB2 GABARAPL1 GABARAPL2 GC GHR GIPC1 GJA1 GMFB GRAP GRAP2 GRB10 GRB14 GRB2 GRB7 GRIP1 GSN HCLS1 HCN2 HDAC6 HOMER2 HOOK2 HSH2D HSPA5 HSPH1 HTT ILK INPP5D INPPL1 INSR IQGAP2 IRS1 IRS4 ITGB1 ITGB1BP2 ITPRID2 ITSN1 ITSN2 JAK2 KCNMA1 KHDRBS1 KIF23 KIF26A KIF5B KIFAP3 LASP1 LAT LAT2 LAX1 LCK LILRB1 LIMA1 LRP2 LRPPRC LRRK2 LYN MACF1 MAP1B MAP2K2 MAPK15 MAPK8IP1 MAPK8IP2 MAPK8IP3 MAPRE1 MAPRE3 MAPT MARCKS MARK4 MED28 MEN1 MICAL1 MPRIP MS4A2 MSN MTUS2 MYBPC2 MYH10 MYH11 MYH2 MYH9 MYL3 MYLK MYLK2 MYO18B MYO1C MYO1D MYO5C MYO6 MYO7A MYO9A MYRIP NCF1 NCK1 NCK2 NCKIPSD NDN NDRG1 NEB NEK6 NF2 NLK NME1 NOS3 NOXA1 NPHS1 OPHN1 PACSIN1 PACSIN2 PACSIN3 PAG1 PAK3 PARVA PAWR PDLIM5 PFN1 PFN2 PHACTR2 PHACTR4 PKNOX2 PLEC PLS3 PLSCR1 PLSCR3 PPP1R9A PPP1R9B PRKAA2 PRKCE PRNP PSMC6 PTK2 PTPN12 PTPN22 PTPN3 PTPN4 PXN RABGAP1 RACK1 RAD9A RAPGEF1 RDX REPS1 RGS14 RHOA S100B SDC1 SDC2 SDC3 SDC4 SDCBP SH2B2 SH2D1A SH2D2A SH2D3C SH3BGRL SH3BP1 SH3BP2 SH3BP5 SH3GLB1 SH3KBP1 SH3RF1 SHANK1 SHANK2 SHANK3 SHB SHC1 SHCBP1 SHROOM2 SIRPA SIT1 SKAP1 SLA SLC4A1 SMARCD1 SNAP25 SNCA SNTA1 SOCS2 SOCS7 SORBS1 SORBS2 SORBS3 SPAG9 SPTAN1 SPTBN1 SPTBN4 SQSTM1 SRC ST13 STAM STAP1 STK38L STMN1 STUB1 SVIL SYN1 SYNE1 SYNE4 SYNJ1 SYNJ2 TBCD TCAP TIRAP TLN1 TLN2 TMSB10 TNNC1 TNNT1 TNS1 TNS4 TOB1 TOM1L1 TP53BP2 TPM1 TPM2 TPPP TRAT1 TRIM32 TRIOBP TRPM7 TRPV4 TULP1 USP8 UXT VASP VAV3 VCL VIL1 WASF1 WASF3 WASL WDR1 WIPF1 WIPF2 YWHAH
Column: 12918_2015_181_MOESM4_ESM.xls-adaptor-HGNC_symbol

Genes (20): APAF1 BAD BEX3 CASP1 CASP8AP2 CDKN1B FOXL2 HSPA5 LEF1 MAP3K5 NKX3-1 PYCARD RPS6KA1 RPS6KA3 SNCA TNFAIP3 TNFRSF10B TPD52L1 VIL1 XIAP
Column: 12918_2015_181_MOESM4_ESM.xls-caspase_regulator-Ensembl_Ids; 12918_2015_181_MOESM4_ESM.xls-caspase_regulator-HGNC_symbol

Genes (87): AKTIP ANAPC11 ANAPC4 ARIH1 ARIH2 BCOR BIRC2 BIRC3 BIRC6 BMI1 BRAP BRCA1 BTRC CBL CBLB CBLC CBLL1 CDC23 CDC34 CUL3 DDB2 FBXW11 HERC2 HUWE1 IRAK1 ITCH LNX1 MALT1 MAP3K1 MARCHF6 MDM2 NEDD4 PIAS1 PIAS2 PIAS3 PIAS4 PRKN RAG1 RBBP6 RBCK1 RBX1 RNF111 RNF144B RNF2 RNF25 RNF4 RNF7 RPS27A SIAH1 SIAH2 SKP1 SMURF1 STUB1 SUMO1 TNFAIP3 TRAF2 TRAF3 TRAF4 TRAF5 TRAF6 TRAF7 TRIM17 TRIM23 TRIM24 TRIM25 TRIM28 TRIM32 TRIM9 UBA52 UBB UBC UBE2C UBE2D1 UBE2D2 UBE2D3 UBE2D4 UBE2E1 UBE2E3 UBE2I UBE2L3 UBE2M UBE2N UBE2R2 UBOX5 UBR1 UBR5 ZFP91
Column: 12918_2015_181_MOESM4_ESM.xls-protein_ligase-Ensembl_Ids

Genes (88): AKTIP ANAPC11 ANAPC4 ARIH1 ARIH2 BCOR BIRC2 BIRC3 BIRC6 BMI1 BRAP BRCA1 BTRC CBL CBLB CBLC CBLL1 CDC23 CDC34 CUL3 DDB2 FBXW11 HERC2 HUWE1 IRAK1 ITCH LNX1 MALT1 MAP3K1 MARCHF6 MDM2 NEDD4 PIAS1 PIAS2 PIAS3 PIAS4 PRKN RAG1 RBBP6 RBCK1 RBX1 RNF111 RNF144B RNF2 RNF25 RNF4 RNF7 RPS27A SIAH1 SIAH2 SKP1 SMURF1 SMURF2 STUB1 SUMO1 TNFAIP3 TRAF2 TRAF3 TRAF4 TRAF5 TRAF6 TRAF7 TRIM17 TRIM23 TRIM24 TRIM25 TRIM28 TRIM32 TRIM9 UBA52 UBB UBC UBE2C UBE2D1 UBE2D2 UBE2D3 UBE2D4 UBE2E1 UBE2E3 UBE2I UBE2L3 UBE2M UBE2N UBE2R2 UBOX5 UBR1 UBR5 ZFP91
Column: 12918_2015_181_MOESM4_ESM.xls-protein_ligase-HGNC_symbol

Genes (397): ACTB ACTL6B ADD1 AHCTF1 AHR AIP APBB2 APEX1 AR ARHGAP35 ARL2BP ARNT ASCL1 ATF1 ATF3 ATF4 ATF6 ATF7 ATF7IP BACH1 BACH2 BARX1 BATF BATF2 BATF3 BCL10 BCL2 BCL3 BCL9L BHLHE40 BRCA1 BRD8 CALR CASP8AP2 CBFA2T3 CBFB CBL CCNE1 CD3D CDKN2A CEBPA CEBPB CEBPD CEBPE CEBPG CIITA COPS5 CREB1 CREB3 CREB3L1 CREB3L2 CREB3L3 CREB5 CREBZF CREM CRTC1 CRTC2 CTBP1 DBP DCC DDIT3 DGKQ DLX3 DLX4 DNMT1 DTX1 DYRK1B E2F1 E2F2 E2F3 E2F6 ECSIT ELF1 ELF3 ELK1 ELK3 ELK4 EMX1 EN1 ENO1 ERF ERG ESR2 ESRRA ETS1 ETS2 ETV1 ETV6 FAF1 FBXW7 FHL2 FKBP4 FLI1 FLNA FOS FOSB FOSL1 FOSL2 FOXG1 FOXH1 FOXJ1 FOXL2 FOXM1 FOXO1 FOXO3 FOXO4 FUBP1 GABPA GATA4 GLIS2 GNPTAB GRIP1 GSK3B GSX2 GTF2A1 GTF2B GTF2F1 HAND1 HAND2 HCFC2 HCLS1 HELZ2 HEY1 HLF HMGA1 HMGA2 HMGB1 HMGB2 HNF1A HNF4A HNRNPK HOPX HOXA1 HOXA5 HOXB13 HOXC11 HOXC8 HOXD4 HSF4 HTT ICMT ID1 ID3 ID4 IKZF1 IKZF3 IRF1 IRF2 IRF3 IRF5 IRF8 IRF9 JAZF1 JDP2 JMJD1C JUN JUNB JUND KCNIP3 KLF1 KLF10 KLF11 KLF4 KLF5 KLF6 LDB1 LMO4 LZTR1 MAF MAFA MAFB MAFF MAFG MAP3K10 MAPK1 MAPK9 MED14 MED31 MED4 MED7 MED8 MEF2C MEOX2 MITF MMP14 MRTFB MSX2 MTOR MXD1 MYC MYCBP MYNN MYOCD MYOD1 MYOG MYT1 NAB1 NAB2 NBN NFATC1 NFATC2 NFATC4 NFE2 NFE2L1 NFE2L2 NFIL3 NFKB1 NFKB2 NFKBIA NFKBIB NFYA NFYB NFYC NIF3L1 NKX2-1 NLK NME1-NME2 NMI NOLC1 NR0B1 NR0B2 NR1H2 NR1H4 NR1I2 NR2C2 NR2F1 NR3C1 NR4A1 NR4A2 NR4A3 NR5A2 PA2G4 PARD6A PARP1 PAWR PAX3 PAX7 PAX8 PBXIP1 PCBD1 PDCD11 PFDN1 PGR PHB2 PHOX2A PIAS1 PIAS2 PIAS4 PIM1 PITX1 PITX2 PKNOX2 PLSCR1 POU1F1 POU2F1 PPARA PPARG PPARGC1A PPP1R13L PRKDC PRPF6 PRRX1 PSMA6 PSMC3 PSMC5 RARA RARB RARG RB1 RBPJ RCAN1 REL RELB RFX3 RIPK3 RNF25 RNF4 RPS3 RPTOR RUNX1 RUNX1T1 RUNX2 RUNX3 RXRA RXRG SATB1 SCAND1 SIAH2 SLC9A1 SMAD1 SMAD3 SMAD5 SMAD7 SMAD9 SMARCB1 SMARCC2 SMARCD1 SMARCD2 SMARCD3 SORBS3 SOX1 SOX17 SOX18 SOX6 SP100 SPEN SPI1 SREBF1 SRF SS18 STAT1 STAT2 STAT3 STAT4 STAT5A STAT5B STAT6 STK4 SUB1 SUMO1 SUPT6H TAF11 TAF12 TAF4 TAF4B TAF6 TBP TBX2 TCERG1 TCF20 TCF3 TCF4 TEAD1 TFAP2C TFCP2 TGFB1I1 THRA THRAP3 THRB TLE5 TLX3 TP53BP2 TRIB1 TRIB3 TRIM22 TRIM25 TRIM28 TRIM29 TRIM32 TRIP4 TRIP6 TSC22D3 TSC22D4 TSG101 TULP4 TWIST1 UBE2I UBE2L3 USF2 USP7 UTF1 VAV1 VDR VGLL2 VHL WDR77 WT1 WWC1 XBP1 YAP1 YBX1 YBX3 YWHAH YWHAZ YY1 ZBTB18 ZBTB25 ZBTB48 ZFP36L1 ZFPM1 ZFPM2 ZHX1 ZHX2 ZNF133 ZNF135 ZNF148 ZNF175 ZNF207 ZNF219 ZNF24 ZNF274 ZNF35 ZNF496 ZNF71 ZNF83 ZNF92 ZSCAN1
Column: 12918_2015_181_MOESM4_ESM.xls-transcription-Ensembl_Ids

Genes (412): AATF ACTB ACTL6B ADD1 AHCTF1 AHR AIP APBB2 APEX1 AR ARHGAP35 ARL2BP ARNT ASCL1 ATF1 ATF3 ATF4 ATF6 ATF7 ATF7IP BACH1 BACH2 BARX1 BATF BATF2 BATF3 BCL10 BCL2 BCL3 BCL9L BHLHE40 BRCA1 BRD8 CALR CASP8AP2 CBFA2T3 CBFB CBL CCNE1 CD3D CDKN2A CEBPA CEBPB CEBPD CEBPE CEBPG CIITA COPS5 CREB1 CREB3 CREB3L1 CREB3L2 CREB3L3 CREB5 CREBZF CREM CRTC1 CRTC2 CSNK2B CTBP1 DAXX DBP DCC DDIT3 DDX5 DGKQ DLX3 DLX4 DNMT1 DTX1 DYRK1B E2F1 E2F2 E2F3 E2F6 ECSIT ELF1 ELF3 ELK1 ELK3 ELK4 EMX1 EN1 ENO1 ERF ERG ESR2 ESRRA ETS1 ETS2 ETV1 ETV6 FAF1 FBXW7 FHL2 FKBP4 FLI1 FLNA FOS FOSB FOSL1 FOSL2 FOXG1 FOXH1 FOXJ1 FOXL2 FOXM1 FOXO1 FOXO3 FOXO4 FUBP1 GABBR1 GABPA GATA4 GLIS2 GNPTAB GRIP1 GSK3B GSX2 GTF2A1 GTF2B GTF2F1 GTF2I HAND1 HAND2 HCFC2 HCLS1 HELZ2 HEY1 HLF HMGA1 HMGA2 HMGB1 HMGB2 HNF1A HNF1B HNF4A HNRNPK HOMEZ HOPX HOXA1 HOXA5 HOXB13 HOXC11 HOXC8 HOXD4 HSF1 HSF4 HTT ICMT ID1 ID3 ID4 IKZF1 IKZF3 IRF1 IRF2 IRF3 IRF5 IRF8 IRF9 JAZF1 JDP2 JMJD1C JUN JUNB JUND JUP KCNIP3 KLF1 KLF10 KLF11 KLF4 KLF5 KLF6 LDB1 LMO4 LZTR1 MAF MAFA MAFB MAFF MAFG MAP3K10 MAPK1 MAPK9 MED14 MED31 MED4 MED7 MED8 MEF2C MEOX2 MITF MLXIPL MMP14 MRTFB MSX2 MTOR MXD1 MYC MYCBP MYNN MYOCD MYOD1 MYOG MYT1 NAB1 NAB2 NBN NCOA4 NFATC1 NFATC2 NFATC4 NFE2 NFE2L1 NFE2L2 NFIL3 NFKB1 NFKB2 NFKBIA NFKBIB NFYA NFYB NFYC NIF3L1 NKX2-1 NLK NME1-NME2 NMI NOLC1 NR0B1 NR0B2 NR1H2 NR1H4 NR1I2 NR2C2 NR2F1 NR3C1 NR4A1 NR4A2 NR4A3 NR5A2 PA2G4 PARD6A PARP1 PAWR PAX3 PAX7 PAX8 PBXIP1 PCBD1 PDCD11 PFDN1 PGR PHB2 PHOX2A PIAS1 PIAS2 PIAS4 PIM1 PITX1 PITX2 PKNOX2 PLSCR1 POU1F1 POU2F1 PPARA PPARG PPARGC1A PPP1R13L PRKDC PRPF6 PRRX1 PSMA6 PSMC3 PSMC5 RARA RARB RARG RB1 RBPJ RCAN1 REL RELB RFX3 RIPK3 RNF25 RNF4 RPS3 RPTOR RUNX1 RUNX1T1 RUNX2 RUNX3 RXRA RXRB RXRG SATB1 SCAND1 SIAH2 SLC9A1 SMAD1 SMAD3 SMAD5 SMAD7 SMAD9 SMARCB1 SMARCC2 SMARCD1 SMARCD2 SMARCD3 SORBS3 SOX1 SOX17 SOX18 SOX6 SP100 SPEN SPI1 SPIB SREBF1 SRF SS18 STAT1 STAT2 STAT3 STAT4 STAT5A STAT5B STAT6 STK4 SUB1 SUMO1 SUPT6H TAF11 TAF12 TAF4 TAF4B TAF6 TBP TBX2 TCERG1 TCF20 TCF3 TCF4 TEAD1 TFAP2C TFCP2 TGFB1I1 THRA THRAP3 THRB TLE5 TLX3 TP53BP2 TRIB1 TRIB3 TRIM22 TRIM25 TRIM28 TRIM29 TRIM32 TRIP4 TRIP6 TSC22D3 TSC22D4 TSG101 TULP4 TWIST1 UBE2I UBE2L3 USF2 USP7 UTF1 VAV1 VDR VGLL2 VHL WDR77 WT1 WWC1 XBP1 YAP1 YBX1 YBX3 YWHAH YWHAZ YY1 ZBTB18 ZBTB25 ZBTB48 ZFP36L1 ZFPM1 ZFPM2 ZHX1 ZHX2 ZNF133 ZNF135 ZNF148 ZNF175 ZNF207 ZNF219 ZNF24 ZNF274 ZNF35 ZNF496 ZNF71 ZNF83 ZNF92 ZNHIT3 ZSCAN1
Column: 12918_2015_181_MOESM4_ESM.xls-transcription-HGNC_symbol

Genes (149): ADNP AIRE APBB1 ARRB1 ASH2L ATF2 BAHD1 BAZ2A BCL6 BCOR BMI1 BRCA2 BRD7 CARM1 CENPB CHAF1A CHD6 CHD8 CITED1 CREBBP CTNNB1 DLX2 EDF1 EGR1 EP300 EPAS1 ERCC6 ESR1 EZH2 FAAP24 FABP1 GATA1 GATA2 GLI2 GLI3 GMNN H2AX HCFC1 HDAC1 HDAC2 HDAC3 HDAC4 HDAC5 HDAC6 HDAC7 HDAC9 HES1 HES5 HHEX HIC1 HIF1A HMGN3 ING4 IPO7 IPO9 ISL1 JAK2 KAT2B KAT5 KDM1A KMT2A KMT2C KMT2D LEF1 MAPK8 MBD2 MED1 MED24 MEF2A MEF2D MEN1 MEOX1 NASP NCOA2 NCOA3 NCOA6 NCOR1 NCOR2 NFATC3 NKX3-1 NOTCH1 NPM1 NR2C1 NR5A1 NRIP1 NUDT21 OGA PARG PDX1 PHB1 PKN1 PKN2 POLD1 PRKAA1 PRKAA2 PRKCB PRMT5 RAD9A RAG1 RBBP4 RBBP5 RCC1 RELA RFXANK RNF2 RSF1 SALL1 SET SETD7 SETDB1 SIN3A SMAD2 SMAD4 SMARCA4 SMARCA5 SMARCC1 SMARCE1 SMC1A SMYD2 SNCA SOX9 SP1 SP3 SREBF2 SUV39H2 SUZ12 TAF1 TAF7 TAL1 TBL1X TCF7 TCF7L1 TCF7L2 TFAP2A TGIF1 TLE1 TOP1 TOP2A TOP2B TP53 TP73 TRAF6 TRIM24 USF1 USP16 WDR5 YWHAB YWHAE ZKSCAN3
Column: 12918_2015_181_MOESM4_ESM.xls-chromatin_organization-Ensembl_Ids

Genes (152): ADNP AIRE APBB1 ARRB1 ASH2L ATF2 BAHD1 BAZ1B BAZ2A BCL6 BCOR BMI1 BRCA2 BRD7 CARM1 CENPB CHAF1A CHD6 CHD8 CITED1 CREBBP CTNNB1 DLX2 EDF1 EGR1 EHMT2 EP300 EPAS1 ERCC6 ESR1 EZH2 FAAP24 FABP1 GATA1 GATA2 GLI2 GLI3 GMNN H2AX HCFC1 HDAC1 HDAC2 HDAC3 HDAC4 HDAC5 HDAC6 HDAC7 HDAC9 HES1 HES5 HHEX HIC1 HIF1A HMGN3 ING4 IPO7 IPO9 ISL1 JAK2 KAT2B KAT5 KDM1A KMT2A KMT2C KPNA2 LEF1 MAPK8 MBD2 MED1 MED24 MEF2A MEF2D MEN1 MEOX1 NASP NCOA2 NCOA3 NCOA6 NCOR1 NCOR2 NFATC3 NKX3-1 NOTCH1 NPM1 NR2C1 NR5A1 NRIP1 NUDT21 OGA PARG PDX1 PHB1 PKN1 PKN2 POLD1 PRKAA1 PRKAA2 PRKCB PRMT5 RAD9A RAG1 RBBP4 RBBP5 RCC1 RELA RFXANK RNF2 RSF1 SALL1 SET SETD7 SETDB1 SIN3A SMAD2 SMAD4 SMARCA4 SMARCA5 SMARCC1 SMARCE1 SMC1A SMYD2 SNCA SOX9 SP1 SP3 SREBF2 SUV39H2 SUZ12 TAF1 TAF7 TAL1 TBL1X TCF7 TCF7L1 TCF7L2 TFAP2A TGIF1 TLE1 TONSL TOP1 TOP2A TOP2B TP53 TP73 TRAF6 TRIM24 USF1 USP16 WDR5 YWHAB YWHAE ZKSCAN3
Column: 12918_2015_181_MOESM4_ESM.xls-chromatin_organization-HGNC_symbol

Genes (40): ACKR1 ADGRE5 ANTXR1 CALCRL CD247 CD3D CD3E CD4 CD44 CD5 CD72 CD79A CD79B CELSR2 CELSR3 DCC EDAR EGFR EPOR ERBB2 ERBB3 FAS FZD4 FZD5 IL1R1 IL27RA IL33R KLRC1 LEPR LRP8 MPL NGFR PLXNB1 PTH1R SLAMF1 SMO THBD TLR2 TLR3 TNFRSF11A
Column: 12918_2015_181_MOESM4_ESM.xls-receptor-Ensembl_Ids

Genes (43): ACKR1 AGER ANTXR1 CALCRL CD247 CD3D CD3E CD4 CD44 CD5 CD72 CD79A CD79B CELSR2 CELSR3 CLDN3 DCC EDAR EGFR EPOR ERBB2 ERBB3 FAS FCGR2C FZD4 FZD5 GP6 IL1R1 IL27RA IL33R KLRC1 LEPR LRP8 MPL NGFR PLXNB1 PTH1R SLAMF1 SMO THBD TLR2 TLR3 TNFRSF11A
Column: 12918_2015_181_MOESM4_ESM.xls-receptor-HGNC_symbol

Genes (126): ACTA1 ACTB ACTG1 ACTL6B ACTN2 ADD3 AKAP1 AKAP11 AKAP6 AKAP7 ARPC1B ARPC3 ARPC5 AXIN1 BICD1 CAV1 CAV3 CCDC6 CD2AP CD4 CHAD COL1A1 COL1A2 COL2A1 CRYAA CRYBB2 CRYBB3 CYLD DAG1 DES DSP EPB41 EPB42 ERBIN FBLN1 FBN3 FN1 GFAP HCN2 ITSN1 KRT1 KRT10 KRT17 KRT19 KRT31 KRT9 LAMA1 MAP2K2 MAPT MBP MEPE MIP MRPL12 MRPL20 MSN MYBPC2 MYH11 MYH2 MYL3 MYL6 NEB NEFM NUP155 OPTC PLP1 PPL RPL10 RPL10L RPL11 RPL13 RPL14 RPL15 RPL18 RPL18A RPL21 RPL22 RPL23 RPL24 RPL27 RPL27A RPL28 RPL3 RPL30 RPL35 RPL36AL RPL38 RPL4 RPL41 RPL5 RPL6 RPL7 RPL7L1 RPL8 RPLP0 RPLP1 RPLP2 RPS11 RPS12 RPS13 RPS14 RPS16 RPS17 RPS2 RPS20 RPS27A RPS3 RPS3A RPS5 RPS6 RSL1D1 SEPTIN2 SMARCD1 SORBS2 SORBS3 SPTAN1 SPTBN1 SPTBN4 TCAP TLN1 TLN2 TPM1 TPM2 TUBA1B TUBG1 UBA52 VIM
Column: 12918_2015_181_MOESM4_ESM.xls-structural_protein-Ensembl_Ids

Genes (135): ACTA1 ACTB ACTG1 ACTL6B ACTN2 ADD3 AKAP1 AKAP11 AKAP6 AKAP7 ARPC1B ARPC3 ARPC5 AXIN1 BAZ1B BICD1 CAV1 CAV3 CCDC6 CD2AP CD4 CHAD COL1A1 COL1A2 COL2A1 CRYAA CRYAB CRYBB2 CRYBB3 CYLD DAG1 DES DSP EPB41 EPB42 ERBIN FBLN1 FBN3 FN1 GFAP HCN2 ITSN1 JUP KRT1 KRT10 KRT17 KRT19 KRT20 KRT31 KRT9 LAMA1 MAP2K2 MAPT MBP MEPE MIP MRPL12 MRPL20 MSN MYBPC2 MYH11 MYH2 MYL3 MYL6 NEB NEFM NUP155 OPTC PLEC PLP1 PPL RPL10 RPL10L RPL11 RPL13 RPL14 RPL15 RPL18 RPL18A RPL21 RPL22 RPL23 RPL24 RPL27 RPL27A RPL28 RPL3 RPL30 RPL35 RPL36AL RPL38 RPL4 RPL41 RPL5 RPL6 RPL7 RPL7A RPL7L1 RPL8 RPLP0 RPLP1 RPLP2 RPS11 RPS12 RPS13 RPS14 RPS16 RPS17 RPS18 RPS2 RPS20 RPS25 RPS27A RPS3 RPS3A RPS5 RPS6 RPS9 RSL1D1 SMARCD1 SORBS2 SORBS3 SPTAN1 SPTBN1 SPTBN4 TCAP TLN1 TLN2 TPM1 TPM2 TUBA1B TUBB TUBG1 UBA52 VIM
Column: 12918_2015_181_MOESM4_ESM.xls-structural_protein-HGNC_symbol

Genes (41): AP1B1 AP2A1 AP2A2 AP2B1 AP2S1 AP3B1 AP3B2 AP3D1 AP3S1 AP4S1 AQP1 ARFGAP3 ATP5F1A ATP5F1B ATP5F1C ATP5ME ATP5PF ATP5PO CSE1L EIF4ENIF1 GJA1 IPO7 IPO9 KPNA1 KPNA3 KPNA4 KPNA6 KPNB1 RAMP1 SLC22A8 SLC2A2 SLC2A4 SNX1 SNX2 TNPO1 TNPO2 USO1 XPO1 XPO5 XPO6 XPO7
Column: 12918_2015_181_MOESM4_ESM.xls-transporter-Ensembl_Ids

Genes (44): AP1B1 AP2A1 AP2A2 AP2B1 AP2S1 AP3B1 AP3B2 AP3D1 AP3S1 AP4S1 AQP1 ARFGAP3 ATP5F1A ATP5F1B ATP5F1C ATP5ME ATP5PF ATP5PO CSE1L EIF4ENIF1 GJA1 IPO7 IPO9 KPNA1 KPNA2 KPNA3 KPNA4 KPNA6 KPNB1 MT-ATP6 MT-ATP8 RAMP1 SLC22A8 SLC2A2 SLC2A4 SNX1 SNX2 TNPO1 TNPO2 USO1 XPO1 XPO5 XPO6 XPO7
Column: 12918_2015_181_MOESM4_ESM.xls-transporter-HGNC_symbol

Genes (11): AKT1 ATF2 CCKAR CCKBR EGFR JUN MAP3K11 NOS1 PRRT2 RAF1 SRC
Column: 12918_2015_Article_181.nxml--Module_name
Caption: modules CCK1R, CCK2R and EGFR, ii modules common to CCK1R and CCK2R (PKC, SRC, MAP**3**)  List of PathExpand interactorsAFAP1AKAP14ARHGAP31ARHGEF25ASXL1ATP5JBLVRABNIP1CCDC88ACD59CPS1DDR2DUSP2DUSP22DUSP4DUSP5DUSP7DUSP9EIF4EBP2EIF4EBP3ERRFI1FAM59AFCGR2CFKBP1AFLT4GAB3GJB1GLTSCR1GNB1LGUCY1A3ICMTIQGAP2IRF5ITPKAKIAA2026KSR1MAPK15MCF2LMTPNMUC12NCF1BNFATC3NFKBIZOGNOPHN1PARD6GPDCD11PDE3BPEBP4PFKFB3PHLPP1PI4K2BPIK3C2BPLEKHG2PPP1R14APTPN7PTPRRRASGRP3RETRIPK4RPL27RPS6KA4SEMG2SH2D3CSIT1TBC1D3FTIAF1TNP1TPX2TRH

Genes (69): AFAP1 AKAP14 ARHGAP31 ARHGEF25 ASXL1 ATP5PF BICRA BLVRA BNIP1 BRD10 CCDC88A CD59 CPS1 DDR2 DUSP2 DUSP22 DUSP4 DUSP5 DUSP7 DUSP9 EIF4EBP2 EIF4EBP3 ERRFI1 FCGR2C FKBP1A FLT4 GAB3 GAREM1 GJB1 GNB1L GUCY1A1 ICMT IQGAP2 IRF5 ITPKA KSR1 MAPK15 MCF2L MTPN MUC12 MYO18A NFATC3 NFKBIZ OGN OPHN1 PARD6G PDCD11 PDE3B PEBP4 PFKFB3 PHLPP1 PI4K2B PIK3C2B PLEKHG2 PPP1R14A PTPN7 PTPRR RASGRP3 RET RIPK4 RPL27 RPS6KA4 SEMG2 SH2D3C SIT1 TBC1D3F TNP1 TPX2 TRH
Column: 12918_2015_Article_181.nxml--CCK_model_protein_interactors

Paper: PMC4513977
